Paper: PMC5111290
Gene lists read by software from the paper's tables and supplementary files (Rummagene). Names were converted to human gene symbols, whatever the organism studied; row order is not kept.

Column: 12881_2016_341_MOESM1_ESM.docx-0-Gene
Genes (6): SYT1, SNTG1, LCT, SLC44A5, NCOA1, SPAG4
